Gene lists read by software from the paper's tables and supplementary files (Rummagene). Names were converted to human gene symbols, whatever the organism studied; row order is not kept.

Genes (83): ADD3, ADSL, AEBP2, AMD1, ANKRD11, ARAP2, ASH1L, ATIC, ATP1B1, ATP5MJ, ATP5PB, BICD2, CAB39, CASP8AP2, CBLB, CD82, CELF1, CMIP, COX6A1, COX6C, COX7B, CRY1, CSNK1D, CTLA4, CXCR4, DAZAP1, EEF1B2, EIF3A, EIF3H, ELL, ETS1, FAM53A, GOLGA4, GRAP, HES4, HIF1A, HPCAL1, ID3, INO80, INPP4A, IRAK2, IRF2, ITGA4, ITGB1, JARID2, LAPTM5, LEF1, MAPK6, MBP, NAP1L4, NBEAL2, NDUFB2, NDUFB7, NFKBIZ, NMRK2, NOP56, PDE4B, PDPK1, PHF12, PHTF2, PIK3R1, RAC2, RAPGEF2, ROCK1, RPL22L1, RPLP0, RPS20, SIK1, SLC22A3, SLC4A7, SLK, SPTY2D1, STAT3, SUMO2, SUMO3, TBL1XR1, TGFBR2, TNRC6C, TPT1, TUBB4B, WAPL, ZFP36L1, ZNF706
Column: Table_7.XLSX-Cluster_A0-Unnamed_12
Caption: Click here for additional data file

Genes (74): ABCA2, AKAP9, AMD1, ANKRD11, ARHGEF6, ARID4B, ARPC1B, ATIC, ATP5F1D, ATP5MJ, BTF3, CASP8AP2, CBLB, CCNL1, CD164, CHCHD10, COX6C, COXFA4, CRY1, CYRIA, DDX46, DEF6, EIF2AK3, ELL, EP300, FBRSL1, FOXG1, FYN, G3BP2, GCNT4, GPX1, H2AZ2, H3C10, HIVEP2, HOPX, ID3, ITGAV, ITPR2, JMJD1C, JPT1, KLF13, MYO9B, NAP1L1, NDUFB7, NFKB1, PDE3B, PDE4B, PDPK1, PHF12, PNISR, PPP1CC, PRRC2C, PTPN22, RAB1A, RAC2, RARA, RASA2, RCSD1, RHOB, ROCK1, RPLP0, S100A11, SAMSN1, SF3B5, SLC2A14, SLC4A7, SYNCRIP, TM7SF2, TNIP1, TPI1, USP45, XPO7, ZFP36L1, ZNFX1
Column: Table_7.XLSX-Cluster_A1-Symbol
Caption: Click here for additional data file

Genes (165): ACTR3, ADD3, ALDOC, AMD1, ANO5, ARHGAP15, ARHGAP29, ARHGEF12, ARID4B, ARPC1B, ATIC, ATP2A3, ATP5ME, ATP5MJ, BATF3, BCL2L10, BSG, CARMIL1, CD3D, CDK17, CELF1, CEP350, CITED4, CLIC2, CNST, COX5A, COX6C, COX7A2, COX7B, COX7C, CREG1, CSTA, CTSB, CXCR4, DENND4A, DRD4, EEF1B2, EEF1D, EIF3F, EIF3K, EIF3L, EIF3M, ELL, ELOVL1, EXOC3, FGD3, FLI1, FLNB, FRYL, FXYD6, GNAQ, GNAS, GP9, GPATCH8, GPX1, GRK2, GSTM3, HIVEP2, HMGN4, IFI30, IL1RAP, IL7R, ILK, INPP5A, IRF7, ITGA2, ITGA4, ITGA6, ITGAV, ITPR2, ITPRID2, JARID2, KIAA1671, KLF10, KLRD1, LDHA, LPP, MACF1, MAFK, MEF2A, MTCL2, MTMR3, MXD4, MYO9B, NFKB1, NME2, NMRK2, NOX1, NR4A1, NRP1, PDE4B, PDGFB, PDLIM1, PDLIM5, PDLIM7, PHF12, PIK3R6, PLAC8, PPP1CC, PPP1R3C, PTGS1, PTPN22, PTPN7, RAB10, RAB7A, RAP1B, REEP1, RIPOR2, RPL11, RPL12, RPL14, RPL18A, RPL22L1, RPL23A, RPL24, RPL29, RPL3, RPL30, RPL31, RPL35A, RPL36, RPL4, RPL5, RPL8, RPL9, RPLP0, RPS13, RPS16, RPS20, RPS21, RPS24, RPS29, RPS4X, S100A11, SEC14L1, SEC61B, SERPINB10, SLC22A3, SLC2A14, SLC35B2, SLC35E3, SLC4A7, SNCAIP, SNRNP25, SNRNP27, SUMO3, SYNM, TAL1, TAPBP, TIMM13, TMEM140, TNIP1, TOMM7, TPT1, TSC22D1, TUBB2B, UBR5, UQCRH, URM1, VCL, VPS13A, YTHDF2, ZEB2, ZFP36L1, ZNFX1
Column: Table_7.XLSX-Cluster_A2-Symbol
Caption: Click here for additional data file

Genes (26): AMD1, CAPZB, CMTM7, COTL1, DUSP1, EMB, FBRSL1, ITGA4, ITGAV, ITPRID2, JARID2, KIAA1671, KMT2C, LUC7L, NARS1, NRIP1, NUAK1, PHF12, RORC, S100A10, SLK, SPCS3, SUMO2, TESC, TFPI, VAV3
Column: Table_7.XLSX-Cluster_A3-Symbol
Caption: Click here for additional data file

Genes (31): BCL2L10, CASP8AP2, CD164, CD82, CDK17, CREG1, CTLA4, CTSB, FLNB, IL1RAP, IRAK2, IRF2, IRF7, ITGA2, ITGAV, JARID2, MAPK6, MYO9B, NFKB1, NOX1, PDE3B, PDE4B, PIK3R6, PTPN22, RARA, ROCK1, SEC14L1, TGFBR2, ZEB2, ZFP36L1, ZNFX1
Column: Table_7.XLSX-Immportant_immune-related_genes-Unnamed_1
Caption: Click here for additional data file

Genes (6): BCL2L10, F13A1, IRF7, ITGA2B, KIAA1671, TSC22D3
Column: Table_5.XLSX-Cluster_0-Unnamed_12
Caption: Click here for additional data file

Genes (14): BCL2L10, CA2, ELL, F13A1, IRF7, ITGA2B, LY75, PDE4D, RAC2, RPLP0, SERPINB10, SLC35B2, TAPBP, TSC22D3
Column: Table_5.XLSX-Cluster_1-Symbol
Caption: Click here for additional data file

Genes (14): BCL2L10, CA2, CST3, ELL, IRF7, ITGA2B, KIAA1671, LPXN, RPIA, SAT1, SERPINB10, SLC35B2, SRSF5, TSPAN2
Column: Table_5.XLSX-Cluster_3-Symbol
Caption: Click here for additional data file

Genes (10): BCL2L10, CA2, ELL, HEXIM1, ITGA2B, KIAA1671, SERPINB10, SLC35B2, SMCHD1, TSC22D3
Column: Table_5.XLSX-Cluster_4-Symbol
Caption: Click here for additional data file

Genes (108): ADD3, ADSL, ALDOC, AMD1, ANKRD11, ANO5, ARHGDIB, ARHGEF6, ASH1L, ATIC, ATP5ME, ATP5MJ, ATP5PF, CASP8AP2, CD82, CDK11A, CEBPZ, CELF1, CMIP, CNST, COX5A, COX6C, COX7A2, COX7B, COX7C, COXFA4, CREG1, CRIP1, CSTA, CXCR4, DIAPH2, EEF1B2, EIF3F, EIF3H, EIF3K, ELL, FAM53A, FLI1, GIGYF2, GPX1, GRAP, GSTM3, HIF1A, HMGN1, HPCAL1, HPSE, ID3, IFI6, INO80, INPP4A, IRF2, ITGAV, ITGB1, ITPR2, ITPRID2, JARID2, KLF10, KLF6, KMT2C, LAPTM5, MAPK6, MBP, MRPS21, NAP1L4, NMRK2, OSTF1, PCF11, PDE4B, PDPK1, PHF12, PHTF2, PLEK, PMP22, RAB10, RAC2, RAP1B, RASSF1, RB1CC1, ROCK1, RPL22L1, RPL31, RPLP0, SETD1B, SGK1, SLC22A3, SLC2A14, SP3, SUMO2, TAL1, TBL1XR1, TESC, TFB2M, TFPI, TLN1, TNRC6C, TPI1, TPT1, TUBB1, UBE2D2, UQCRH, USP47, VAV3, VPS13A, WAPL, WSB1, ZEB1, ZFP36L1, ZNFX1
Column: Table_5.XLSX-Cluster_6-Symbol
Caption: Click here for additional data file

Genes (163): ADD3, AGFG1, ALDOC, AMD1, ANO5, ARHGAP29, ARHGEF12, ARHGEF6, ARID4B, ARPC1B, ATIC, ATP2A3, ATP5ME, ATP5MJ, BAMBI, BIN2, BLTP1, BSG, BTF3, BTK, C12orf75, CALCB, CARMIL1, CD3D, CDC42BPB, CELF1, CMIP, CNST, COTL1, COX6C, COX7A2, COX7B, COX7C, COXFA4, CREG1, CRIP1, CSTA, CXCR4, DHRS7, DNASE1L1, DRD4, EIF3K, EIF3L, ELL, EXOC3, FTH1, FXYD6, GCNT4, GNAQ, GNAS, GNLY, GP9, GPX1, H3C10, HERC1, HHEX, HOPX, HPSE, HSP90AB1, HTR1B, IBTK, ID3, IFI30, IFI6, IFITM3, IKZF1, ILK, ITGA2B, ITGA4, ITGAV, ITGB1, ITGB3, ITPR2, ITPRID2, JARID2, JUN, KIAA1671, KLF10, KMT2C, LDHA, LIMS1, LSP1, MACF1, MAFK, MBNL1, MEF2A, MORC3, MTCL2, MYLK, MYO9B, NAP1L1, NMRK2, NRP1, PDE3B, PDE4B, PDLIM1, PDLIM7, PHF12, PHF21A, PHF3, PIK3R6, PLAC8, PLEK, PMP22, PPM1E, PTPN22, PTPN7, PUM2, R3HDM4, RAB1A, RAB7A, RAP1B, RAPGEF2, RBPMS2, REEP1, RGS18, RHOB, RIPOR2, ROCK1, RPL18A, RPL24, RPL30, RPL31, RPL5, RPLP0, RPS13, RPS21, RPS29, RUNX3, S100A11, SBNO1, SEC14L1, SERPINB10, SF3B5, SGK1, SLC2A14, SLC35B2, SLC4A7, SNCAIP, SPEN, SVIL, TAL1, TBL1XR1, TBXAS1, TESC, TFB2M, TFPI, TGFB1, TIMM13, TIMP3, TLN1, TNIP1, TPT1, TUBB1, UBR5, URM1, VAV3, VCL, VPS13A, WAPL, YTHDC1, ZEB2, ZNFX1
Column: Table_5.XLSX-Cluster_7-Symbol
Caption: Click here for additional data file

Genes (9): ALDOC, CARMIL1, CRIP1, IBTK, PSTPIP2, SAP18, SUPT4H1, SWAP70, TBC1D15
Column: Table_5.XLSX-Cluster_8-Symbol
Caption: Click here for additional data file

Genes (31): ACTB, BCL11A, BCL11B, CD28, CD4, CPN2, CSRP1, CST7, DRD4, EIF3E, F13A1, FOXG1, H3C10, HEXIM1, IFIT5, IL7R, IRF7, KLF10, MGAT5, NFKBIA, NR4A1, OASL, RPLP0, RPS11, RSAD2, SVIL, TARP, TCF7, TFB2M, TPT1, TRIM25
Column: Table_4.XLSX-Additional_file_4_Top5_marker_a-Unnamed_2
Caption: Click here for additional data file

Genes (23): BATF3, BIRC2, BSG, CELF1, FLI1, FTH1, IRF7, KLF10, MTCL2, MXD4, NFKBIA, NR4A1, PDGFB, PTBP1, SERPINB10, SHROOM2, SPEN, SUSD1, TAL1, TAPBP, TIMP3, VAV3, ZEB2
Column: Table_2.XLSX-Cluster_0-Unnamed_2; Table_2.XLSX-Cluster_0-Unnamed_8
Caption: Click here for additional data file

Genes (30): ACTB, CSRP1, CST7, CTSD, DNASE1L1, F13A1, GSN, HPSE, KIAA1671, LDHA, MT-ATP6, MT-CO2, MT-CO3, MT-ND1, MT-ND3, MYH9, PDLIM5, PLS3, RAB11B, RPL35, RPL39, RPS10, RPS11, S100A10, SH3BGRL, SKP1, STRN, TPT1, VPS13A, ZYX
Column: Table_2.XLSX-CLuster_1-Gene_name; Table_2.XLSX-CLuster_1-Symbol
Caption: Click here for additional data file

Genes (30): ATF6, BLTP1, CMIP, CPN2, EIF5, FOXG1, FTH1, FYB1, GATA3, GP1BB, HERC1, HEXIM1, HTR1B, ITGA2B, MAFK, MYLK, PDE4D, PMP22, PRRC2C, R3HDM4, RAPGEF2, RGS18, SLA, SPEN, SUSD1, SVIL, TFB2M, TSC22D3, UBC, VAV3
Column: Table_2.XLSX-Cluster_2-Gene_name
Caption: Click here for additional data file

Genes (29): ATF6, BLTP1, CMIP, CPN2, EIF5, FOXG1, FTH1, FYB1, GATA3, HERC1, HEXIM1, HTR1B, ITGA2B, MAFK, MYLK, PDE4D, PMP22, PRRC2C, R3HDM4, RAPGEF2, RGS18, SLA, SPEN, SUSD1, SVIL, TFB2M, TSC22D3, UBC, VAV3
Column: Table_2.XLSX-Cluster_2-Symbol
Caption: Click here for additional data file

Genes (137): ACTB, ACTG1, ACTN1, ARHGAP18, ARHGDIB, ARPC1B, ARPC2, ARPC4, ATP5F1D, BID, BTC, CIB1, COX4I2, COX7B, CSRP1, CST7, CSTA, CTSB, DSTN, EEF1A1, EEF1B2, EEF1D, EEF2, EIF3E, EIF3F, EIF3G, EIF3H, ESD, F10, F13A1, FAM241A, GCHFR, GPAT3, GSN, HEXB, HNRNPA1, HPSE, JAK1, KIAA1671, KLRD1, LDHA, LY96, MT-ATP6, MT-CO1, MT-CO2, MT-CO3, MT-CYB, MT-ND2, MT-ND3, MT-ND4, MT-ND5, MT-ND6, MYL12A, MYL6, NDFIP1, NINJ1, NMRK2, NT5C3A, PABPC1, PACSIN3, PDLIM1, PGLS, PLEKHB2, PTP4A2, RAB11B, RAC2, RACK1, RPL11, RPL13, RPL15, RPL17, RPL18A, RPL19, RPL21, RPL23, RPL23A, RPL24, RPL26L1, RPL27, RPL27A, RPL3, RPL30, RPL31, RPL32, RPL34, RPL35, RPL36, RPL36AL, RPL37, RPL37A, RPL38, RPL39, RPL4, RPL5, RPL7, RPL7A, RPL8, RPL9, RPLP0, RPLP2, RPS10, RPS11, RPS12, RPS13, RPS14, RPS15, RPS15A, RPS16, RPS17, RPS2, RPS20, RPS23, RPS24, RPS26, RPS27A, RPS3, RPS4X, RPS6, RPS7, RSU1, S100A10, SAT1, SH3BGRL, SKP1, SLC25A6, TGM2, TPM1, TPT1, TSPAN2, UBA52, VDAC2, VGLL4, VIM, YWHAB, ZNF593, ZNF706, ZYX
Column: Table_2.XLSX-Cluster_3-Gene_name
Caption: Click here for additional data file

Genes (136): ACTB, ACTG1, ACTN1, ARHGAP18, ARHGDIB, ARPC1B, ARPC2, ARPC4, ATP5F1D, BID, BTC, CIB1, COX4I2, COX7B, CSRP1, CST7, CSTA, CTSB, DSTN, EEF1A1, EEF1B2, EEF1D, EEF2, EIF3E, EIF3F, EIF3G, EIF3H, ESD, F10, F13A1, FAM241A, GCHFR, GPAT3, GSN, HEXB, HNRNPA1, HPSE, JAK1, KIAA1671, KLRD1, LDHA, LY96, MT-ATP6, MT-CO1, MT-CO2, MT-CO3, MT-CYB, MT-ND2, MT-ND3, MT-ND4, MT-ND5, MT-ND6, MYL12A, MYL6, NDFIP1, NINJ1, NMRK2, NT5C3A, PABPC1, PACSIN3, PDLIM1, PGLS, PLEKHB2, PTP4A2, RAB11B, RAC2, RACK1, RPL11, RPL13, RPL15, RPL17, RPL18A, RPL19, RPL21, RPL23, RPL23A, RPL24, RPL26L1, RPL27, RPL27A, RPL3, RPL30, RPL31, RPL32, RPL34, RPL35, RPL36, RPL36AL, RPL37, RPL37A, RPL38, RPL39, RPL4, RPL5, RPL7, RPL7A, RPL8, RPL9, RPLP0, RPLP2, RPS10, RPS11, RPS12, RPS13, RPS14, RPS15, RPS15A, RPS16, RPS17, RPS2, RPS20, RPS24, RPS26, RPS27A, RPS3, RPS4X, RPS6, RPS7, RSU1, S100A10, SAT1, SH3BGRL, SKP1, SLC25A6, TGM2, TPM1, TPT1, TSPAN2, UBA52, VDAC2, VGLL4, VIM, YWHAB, ZNF593, ZNF706, ZYX
Column: Table_2.XLSX-Cluster_3-Symbol
Caption: Click here for additional data file

Genes (19): ARID4A, BCL2L10, BIRC2, BLTP1, CMPK2, GNAI2, IFI6, IFIT5, IFITM3, IRF1, IRF7, ITM2B, OASL, RNF213, RSAD2, SMCHD1, TRIM25, UPF2, ZNFX1
Column: Table_2.XLSX-Cluster_4-Gene_name
Caption: Click here for additional data file

Genes (18): ARID4A, BCL2L10, BIRC2, BLTP1, CMPK2, GNAI2, IFI6, IFIT5, IFITM3, IRF1, IRF7, ITM2B, OASL, RSAD2, SMCHD1, TRIM25, UPF2, ZNFX1
Column: Table_2.XLSX-Cluster_4-Symbol
Caption: Click here for additional data file

Genes (7): CCN1, CITED4, CPN2, H3C10, HEXIM1, R3HDM4, TFB2M
Column: Table_2.XLSX-Cluster_5-Symbol
Caption: Click here for additional data file

Genes (366): ABCA2, ADD3, ADSL, AKAP9, AKIRIN2, ANKRD44, ANP32B, APBB1IP, ARF6, ARGLU1, ARHGAP15, ARHGAP29, ARHGAP30, ARHGDIA, ARHGEF3, ARPC1B, ARPC5, ARRDC3, ATF4, ATIC, ATP1B1, ATP5MC3, ATP5ME, ATP5PB, ATP5PF, BCL11B, BCL6, BRD2, BTF3, BTG1, BTG2, CAB39, CALM2, CAPZB, CBLB, CCND1, CCNL1, CD164, CD247, CD28, CD3D, CD3E, CD4, CD44, CD5, CD82, CDC25B, CDV3, CIRBP, CORO7, COTL1, COX4I2, COX5A, COX6C, COX7A2, COX7B, COX7C, COXFA4, CRIP1, CRY1, CSDE1, CSNK2A2, CXCR4, CYRIA, CYTH1, CYTIP, DAZAP1, DDX19B, DDX3X, DDX5, DEK, DKC1, DNAJA4, DOCK2, DUSP1, DUSP10, DUSP7, EEF1A1, EEF1B2, EEF1D, EEF2, EGLN1, EHMT1, EIF2S3, EIF3A, EIF3D, EIF3E, EIF3F, EIF3G, EIF3H, EIF3K, EIF3L, EIF3M, EIF4A2, EIF4B, EIF4G2, EIF5A2, ELMO1, ENO1, ERRFI1, ETS1, EVL, FAM53A, FAU, FBRSL1, FMNL1, FOS, FOXO1, GADD45A, GADD45B, GLCCI1, GRAP2, GRK3, GRK4, GSTM3, GTF2B, H2AZ1, H2AZ2, HAPSTR1, HERC2, HERPUD1, HES4, HIF1A, HIPK3, HMGB1, HMGCR, HMGN1, HMGN4, HNRNPA1, HNRNPA3, HNRNPDL, HNRNPH2, HNRNPH3, HSP90AA1, HSP90B1, HSPA5, HSPA8, ICOS, ID2, ID3, IFITM3, IL16, IL20RA, IL2RG, IL7R, IQGAP2, ITGA4, JMJD1C, JPT1, JUN, KLF2, LAMTOR2, LAPTM5, LBH, LSP1, MAP1LC3B2, MAP3K5, MBP, MGAT4A, MPHOSPH6, MRPS12, MRPS21, MT-ATP6, MT-CO1, MT-CO2, MT-CYB, MT-ND2, MT-ND3, MT-ND4, MT-ND5, MT-ND6, MTHFD2, MYC, MYLIP, NACA, NAP1L1, NAP1L4, NCOR2, NDUFB2, NDUFB7, NFKB1, NFKBIZ, NME2, NMRK2, NOP56, NPM1, NR4A2, NRIP1, NRK, NSA2, NUCLEOLIN, P2RX7, P2RY8, PELI1, PFDN6, PHF12, PHTF2, PIGBOS1, PIK3R1, PKM, PLAC8, PLCG1, PMAIP1, PNISR, PNN, PPIA, PPP1CC, PPP2CA, PRDX1, PRELID1, PREX1, PRPSAP2, PRR5, PTP4A1, PTPRA, PUM1, RACK1, RAD23A, RASA2, RASSF1, RCSD1, RGS1, RIPOR2, ROCK1, RPL10A, RPL11, RPL12, RPL13, RPL14, RPL15, RPL17, RPL18A, RPL19, RPL21, RPL22, RPL22L1, RPL23, RPL23A, RPL24, RPL26L1, RPL27, RPL27A, RPL29, RPL3, RPL30, RPL31, RPL32, RPL34, RPL35, RPL35A, RPL36, RPL36AL, RPL37, RPL37A, RPL38, RPL39, RPL4, RPL5, RPL6, RPL7, RPL7A, RPL8, RPL9, RPLP0, RPLP1, RPLP2, RPS10, RPS12, RPS13, RPS14, RPS15, RPS15A, RPS16, RPS17, RPS2, RPS20, RPS21, RPS23, RPS24, RPS26, RPS27, RPS27A, RPS28, RPS29, RPS3, RPS3A, RPS4X, RPS6, RPS7, RPS8, RPSA2, RRAS2, RUNX3, SAP18, SATB1, SEC62, SERBP1, SET, SF3B1, SH3BGRL3, SLC22A3, SLC25A3, SLC25A6, SLC38A2, SLC43A2, SLC4A7, SLC6A6, SLK, SMAP2, SNRPD1, SPCS3, SPTAN1, SPTBN1, SPTY2D1, SRSF11, SRSF2, SRSF6, SSH2, ST6GAL1, STAT3, STK10, STK17B, STMN1, SUMO3, SYNCRIP, TAGAP, TBK1, TBL1X, TCERG1, TCF7, TENT5A, THOC2, TIMM13, TIPARP, TM7SF2, TMED10, TMED2, TMEM131, TNFRSF21, TOB2, TOMM20, TOMM7, TPI1, TPM3, TPT1, TRA2A, TRIM8, TSC22D3, TUBA1B, TUBB2B, TUBB4B, TXN, U2AF1, UBA52, UBASH3A, UBC, URM1, VAPA, VIM, XPO1, YBX1, YWHAQ, ZC3H15, ZMYND11, ZNF593, ZNF706
Column: Table_2.XLSX-Cluster_6-Gene_name
Caption: Click here for additional data file

Genes (364): ABCA2, ADD3, ADSL, AKAP9, AKIRIN2, ANKRD44, ANP32B, APBB1IP, ARF6, ARGLU1, ARHGAP15, ARHGAP29, ARHGAP30, ARHGDIA, ARHGEF3, ARPC1B, ARPC5, ARRDC3, ATF4, ATIC, ATP1B1, ATP5MC3, ATP5ME, ATP5PB, ATP5PF, BCL11B, BCL6, BRD2, BTF3, BTG1, BTG2, CAB39, CALM2, CAPZB, CBLB, CCND1, CCNL1, CD164, CD247, CD28, CD3D, CD3E, CD4, CD44, CD5, CD82, CDC25B, CDV3, CIRBP, CORO7, COTL1, COX4I2, COX5A, COX6C, COX7A2, COX7B, COX7C, COXFA4, CRIP1, CRY1, CSDE1, CSNK2A2, CXCR4, CYRIA, CYTH1, CYTIP, DAZAP1, DDX19B, DDX3X, DDX5, DEK, DKC1, DNAJA4, DOCK2, DUSP1, DUSP10, DUSP7, EEF1A1, EEF1B2, EEF1D, EEF2, EGLN1, EHMT1, EIF2S3, EIF3A, EIF3D, EIF3E, EIF3F, EIF3G, EIF3H, EIF3K, EIF3L, EIF3M, EIF4A2, EIF4B, EIF4G2, EIF5A2, ELMO1, ENO1, ERRFI1, ETS1, EVL, FAM53A, FAU, FBRSL1, FMNL1, FOS, FOXO1, GADD45A, GADD45B, GLCCI1, GRAP2, GRK3, GRK4, GSTM3, GTF2B, H2AZ1, H2AZ2, HAPSTR1, HERC2, HERPUD1, HES4, HIF1A, HIPK3, HMGB1, HMGCR, HMGN1, HMGN4, HNRNPA1, HNRNPDL, HNRNPH2, HNRNPH3, HSP90AA1, HSP90B1, HSPA5, HSPA8, ICOS, ID2, ID3, IFITM3, IL16, IL20RA, IL2RG, IL7R, IQGAP2, ITGA4, JMJD1C, JPT1, JUN, KLF2, LAMTOR2, LAPTM5, LBH, LSP1, MAP1LC3B2, MAP3K5, MBP, MGAT4A, MPHOSPH6, MRPS12, MRPS21, MT-ATP6, MT-CO1, MT-CO2, MT-CYB, MT-ND2, MT-ND3, MT-ND4, MT-ND5, MT-ND6, MTHFD2, MYC, MYLIP, NACA, NAP1L1, NAP1L4, NCOR2, NDUFB2, NDUFB7, NFKB1, NFKBIZ, NME2, NMRK2, NOP56, NPM1, NR4A2, NRIP1, NRK, NSA2, NUCLEOLIN, P2RX7, P2RY8, PELI1, PFDN6, PHF12, PHTF2, PIGBOS1, PIK3R1, PKM, PLAC8, PLCG1, PMAIP1, PNISR, PNN, PPIA, PPP1CC, PPP2CA, PRDX1, PRELID1, PREX1, PRPSAP2, PRR5, PTP4A1, PTPRA, PUM1, RACK1, RAD23A, RASA2, RASSF1, RCSD1, RGS1, RIPOR2, ROCK1, RPL10A, RPL11, RPL12, RPL13, RPL14, RPL15, RPL17, RPL18A, RPL19, RPL21, RPL22, RPL22L1, RPL23, RPL23A, RPL24, RPL26L1, RPL27, RPL27A, RPL29, RPL3, RPL30, RPL31, RPL32, RPL34, RPL35, RPL35A, RPL36, RPL36AL, RPL37, RPL37A, RPL38, RPL39, RPL4, RPL5, RPL6, RPL7, RPL7A, RPL8, RPL9, RPLP0, RPLP1, RPLP2, RPS10, RPS12, RPS13, RPS14, RPS15, RPS15A, RPS16, RPS17, RPS2, RPS20, RPS21, RPS24, RPS26, RPS27, RPS27A, RPS28, RPS29, RPS3, RPS3A, RPS4X, RPS6, RPS7, RPS8, RPSA2, RRAS2, RUNX3, SAP18, SATB1, SEC62, SERBP1, SET, SF3B1, SH3BGRL3, SLC22A3, SLC25A3, SLC25A6, SLC38A2, SLC43A2, SLC4A7, SLC6A6, SLK, SMAP2, SNRPD1, SPCS3, SPTAN1, SPTBN1, SPTY2D1, SRSF11, SRSF2, SRSF6, SSH2, ST6GAL1, STAT3, STK10, STK17B, STMN1, SUMO3, SYNCRIP, TAGAP, TBK1, TBL1X, TCERG1, TCF7, TENT5A, THOC2, TIMM13, TIPARP, TM7SF2, TMED10, TMED2, TMEM131, TNFRSF21, TOB2, TOMM20, TOMM7, TPI1, TPM3, TPT1, TRA2A, TRIM8, TSC22D3, TUBA1B, TUBB2B, TUBB4B, TXN, U2AF1, UBA52, UBASH3A, UBC, URM1, VAPA, VIM, XPO1, YBX1, YWHAQ, ZC3H15, ZMYND11, ZNF593, ZNF706
Column: Table_2.XLSX-Cluster_6-Symbol
Caption: Click here for additional data file

Genes (324): ABCA2, ACSL3, ADD3, AKIRIN2, ANKRD44, ARF6, ARGLU1, ARHGAP15, ARHGAP29, ARHGAP30, ARHGDIA, ARHGEF3, ARID5B, ARPC1B, ARPC5, ARRDC3, ATF3, ATF4, ATP5F1B, ATP5MC3, ATP5ME, ATP5PB, B3GNT2, BASP1, BCL11B, BLK, BRD2, BTF3, BTG1, BTG2, C12orf75, CAB39, CALM2, CAPZB, CBLB, CCND1, CCNL1, CD164, CD247, CD3D, CD3E, CD44, CD48, CD82, CDV3, CHCHD10, CIRBP, CLIC2, CORO7, COTL1, COX4I2, COX5A, COX6A1, COX6C, COX7A2, COX7B, COX7C, COXFA4, CRIP1, CRY1, CSRNP1, CTBP1, CXCR4, CYTH1, CYTIP, DDX19B, DDX3X, DDX5, DEK, DHRS7, DRD4, DUSP1, DUSP7, EEF1A1, EEF1B2, EEF1D, EEF2, EGLN1, EIF3D, EIF3E, EIF3F, EIF3G, EIF3H, EIF3K, EIF3L, EIF3M, EIF4A2, EIF4B, EIF4G2, EIF5A2, ENO1, ERRFI1, ETS1, FBRSL1, FMNL1, FOS, FOXO1, GADD45B, GALNT1, GAPDH, GPX1, GRAP2, GRK3, GRK4, GSTM3, H2AZ2, HERPUD1, HES4, HIF1A, HIPK3, HMGB1, HMGCR, HMGN4, HNRNPA1, HNRNPA3, HNRNPDL, HNRNPH3, HSP90AA1, HSP90B1, HSPA5, HSPA8, ID2, ID3, IFITM3, IFNGR1, IL20RA, IL2RG, IQGAP2, IRF1, ITGA4, ITGB2, JMJD1C, JPT1, JUN, KLF2, KPNA4, LAMTOR2, LBH, LCP1, LSP1, LUC7L2, MAP1LC3B2, MAP3K5, MGAT4A, MGAT5, MPHOSPH6, MSL1, MSN, MT-ATP6, MT-CO1, MT-CO2, MT-CO3, MT-CYB, MT-ND3, MT-ND4, MT-ND5, MT-ND6, MYC, MYLIP, NAP1L1, NCOR2, NDUFB2, NFKB1, NFKBIA, NFKBIZ, NME2, NMRK2, NPM1, NR4A2, NRIP1, NRK, NSA2, NUCLEOLIN, P2RY8, PDIA3, PHF12, PIK3R1, PKM, PLAC8, PLK3, PMAIP1, PPIA, PPIB, PPP1CC, PPP2CA, PRELID1, PREX1, PTPN7, PTPRC, RAB27A, RACK1, RAD23A, RASA2, RASSF2, RBMX, RCSD1, RGS1, RIOK3, RIPOR2, ROCK1, RPL10A, RPL11, RPL12, RPL13, RPL14, RPL15, RPL17, RPL18A, RPL19, RPL21, RPL22, RPL22L1, RPL23, RPL23A, RPL24, RPL26L1, RPL27, RPL27A, RPL29, RPL3, RPL30, RPL31, RPL32, RPL34, RPL35, RPL35A, RPL36, RPL36AL, RPL37, RPL37A, RPL38, RPL39, RPL4, RPL5, RPL6, RPL7, RPL7A, RPL8, RPL9, RPLP0, RPLP1, RPLP2, RPS10, RPS12, RPS13, RPS14, RPS15, RPS15A, RPS16, RPS17, RPS2, RPS20, RPS21, RPS23, RPS24, RPS26, RPS27, RPS27A, RPS28, RPS29, RPS3, RPS3A, RPS4X, RPS6, RPS7, RPS8, RPSA2, RRAS2, S100A11, SAMSN1, SEC62, SERBP1, SET, SF3B1, SIK1, SLC25A3, SLC25A6, SLC38A2, SLC43A2, SLC4A7, SLC6A6, SLK, SMAP2, SPCS3, SPTBN1, SPTY2D1, SRSF2, SRSF6, ST6GAL1, STAT3, STK10, STK17B, SUMO3, SYTL1, TAGAP, TARP, TBK1, TCF7, TENT5A, TIPARP, TM7SF2, TMED10, TMEM123, TNFRSF21, TNFSF8, TOB2, TOMM20, TOMM7, TPI1, TPM3, TPT1, TSC22D3, TUBA1B, TUBB2B, TUBB4B, UBA52, UBC, URM1, VIM, XPO1, YBX1, YWHAQ, ZFP36L1, ZNF593
Column: Table_2.XLSX-Cluster_7-Gene_name
Caption: Click here for additional data file

Genes (322): ABCA2, ACSL3, ADD3, AKIRIN2, ANKRD44, ARF6, ARGLU1, ARHGAP15, ARHGAP29, ARHGAP30, ARHGDIA, ARHGEF3, ARID5B, ARPC1B, ARPC5, ARRDC3, ATF3, ATF4, ATP5F1B, ATP5MC3, ATP5ME, ATP5PB, B3GNT2, BASP1, BCL11B, BLK, BRD2, BTF3, BTG1, BTG2, C12orf75, CAB39, CALM2, CAPZB, CBLB, CCND1, CCNL1, CD164, CD247, CD3D, CD3E, CD44, CD48, CD82, CDV3, CHCHD10, CIRBP, CLIC2, CORO7, COTL1, COX4I2, COX5A, COX6A1, COX6C, COX7A2, COX7B, COX7C, COXFA4, CRIP1, CRY1, CSRNP1, CTBP1, CXCR4, CYTH1, CYTIP, DDX19B, DDX3X, DDX5, DEK, DHRS7, DRD4, DUSP1, DUSP7, EEF1A1, EEF1B2, EEF1D, EEF2, EGLN1, EIF3D, EIF3E, EIF3F, EIF3G, EIF3H, EIF3K, EIF3L, EIF3M, EIF4A2, EIF4B, EIF4G2, EIF5A2, ENO1, ERRFI1, ETS1, FBRSL1, FMNL1, FOS, FOXO1, GADD45B, GALNT1, GAPDH, GPX1, GRAP2, GRK3, GRK4, GSTM3, H2AZ2, HERPUD1, HES4, HIF1A, HIPK3, HMGB1, HMGCR, HMGN4, HNRNPA1, HNRNPDL, HNRNPH3, HSP90AA1, HSP90B1, HSPA5, HSPA8, ID2, ID3, IFITM3, IFNGR1, IL20RA, IL2RG, IQGAP2, IRF1, ITGA4, ITGB2, JMJD1C, JPT1, JUN, KLF2, KPNA4, LAMTOR2, LBH, LCP1, LSP1, LUC7L2, MAP1LC3B2, MAP3K5, MGAT4A, MGAT5, MPHOSPH6, MSL1, MSN, MT-ATP6, MT-CO1, MT-CO2, MT-CO3, MT-CYB, MT-ND3, MT-ND4, MT-ND5, MT-ND6, MYC, MYLIP, NAP1L1, NCOR2, NDUFB2, NFKB1, NFKBIA, NFKBIZ, NME2, NMRK2, NPM1, NR4A2, NRIP1, NRK, NSA2, NUCLEOLIN, P2RY8, PDIA3, PHF12, PIK3R1, PKM, PLAC8, PLK3, PMAIP1, PPIA, PPIB, PPP1CC, PPP2CA, PRELID1, PREX1, PTPN7, PTPRC, RAB27A, RACK1, RAD23A, RASA2, RASSF2, RBMX, RCSD1, RGS1, RIOK3, RIPOR2, ROCK1, RPL10A, RPL11, RPL12, RPL13, RPL14, RPL15, RPL17, RPL18A, RPL19, RPL21, RPL22, RPL22L1, RPL23, RPL23A, RPL24, RPL26L1, RPL27, RPL27A, RPL29, RPL3, RPL30, RPL31, RPL32, RPL34, RPL35, RPL35A, RPL36, RPL36AL, RPL37, RPL37A, RPL38, RPL39, RPL4, RPL5, RPL6, RPL7, RPL7A, RPL8, RPL9, RPLP0, RPLP1, RPLP2, RPS10, RPS12, RPS13, RPS14, RPS15, RPS15A, RPS16, RPS17, RPS2, RPS20, RPS21, RPS24, RPS26, RPS27, RPS27A, RPS28, RPS29, RPS3, RPS3A, RPS4X, RPS6, RPS7, RPS8, RPSA2, RRAS2, S100A11, SAMSN1, SEC62, SERBP1, SET, SF3B1, SIK1, SLC25A3, SLC25A6, SLC38A2, SLC43A2, SLC4A7, SLC6A6, SLK, SMAP2, SPCS3, SPTBN1, SPTY2D1, SRSF2, SRSF6, ST6GAL1, STAT3, STK10, STK17B, SUMO3, SYTL1, TAGAP, TARP, TBK1, TCF7, TENT5A, TIPARP, TM7SF2, TMED10, TMEM123, TNFRSF21, TNFSF8, TOB2, TOMM20, TOMM7, TPI1, TPM3, TPT1, TSC22D3, TUBA1B, TUBB2B, TUBB4B, UBA52, UBC, URM1, VIM, XPO1, YBX1, YWHAQ, ZFP36L1, ZNF593
Column: Table_2.XLSX-Cluster_7-Symbol
Caption: Click here for additional data file

Genes (264): ADD3, ANP32B, ANXA11, APLP2, ARF6, ARGLU1, ARHGAP15, ARHGAP30, ARHGDIA, ARPC1B, ARPC2, ARPC5, ARRDC3, ATP5F1B, ATP5F1D, ATP5MC3, ATP5ME, ATP5PB, BASP1, BCL11A, BHLHE41, BTF3, BTG1, BTG2, CALM2, CAPZB, CARHSP1, CCNL1, CD3D, CD79B, CD81, CDV3, CIRBP, CLIC2, CORO7, COTL1, COX4I2, COX5A, COX6A1, COX6C, COX7A2, COX7C, COXFA4, CRIP1, CSRNP1, CTSA, CTSS, CXCR4, DDX3X, DEK, DSTN, DUSP1, DUSP10, EEF1A1, EEF1B2, EEF1D, EGLN1, EIF3D, EIF3E, EIF3F, EIF3G, EIF3H, EIF3K, EIF3M, EIF4A2, EIF4B, EIF4G2, EIF5A2, ENO1, ETS1, EVI2A, FAM107B, FKBP1A, FMNL1, FOS, FOXO1, GADD45B, GAPDH, GLCCI1, GNG5, GNS, GPX1, GRAP, GRK3, GRK4, H2AZ2, HERPUD1, HHEX, HMGB1, HMGN4, HNRNPA1, HNRNPA3, HNRNPDL, HNRNPU, HSP90AA1, HSP90B1, HSPA5, HSPA8, HVCN1, ID2, ID3, IFI30, IFITM3, IL2RG, IQGAP2, JMJD1C, KLF2, LAMTOR2, LDLRAD4, LSP1, LYN, MAPK6, MBP, MRPS21, MSN, MT-CO1, MT-CYB, MT-ND4, MT-ND5, MT-ND6, MYC, NAP1L1, NCOR2, NDUFB2, NDUFB7, NFKBIZ, NME2, NMRK2, NPM1, NRK, NSA2, NUCLEOLIN, OTUB1, PIK3AP1, PLAC8, PLEKHO1, PLK3, PMAIP1, PNISR, PPIA, PPIB, PRDX1, PRELID1, RACK1, RAD23A, RASSF2, RCSD1, RGS1, RHOB, RIPOR2, RNF166, RPL10A, RPL11, RPL12, RPL13, RPL14, RPL15, RPL17, RPL18A, RPL19, RPL21, RPL22, RPL22L1, RPL23, RPL23A, RPL24, RPL26L1, RPL27, RPL27A, RPL29, RPL3, RPL30, RPL31, RPL32, RPL34, RPL35, RPL35A, RPL36, RPL36AL, RPL37, RPL37A, RPL38, RPL39, RPL4, RPL5, RPL6, RPL7, RPL7A, RPL8, RPL9, RPLP0, RPLP1, RPLP2, RPS10, RPS12, RPS13, RPS14, RPS15, RPS15A, RPS16, RPS17, RPS2, RPS20, RPS21, RPS23, RPS24, RPS26, RPS27, RPS27A, RPS28, RPS29, RPS3, RPS3A, RPS4X, RPS6, RPS7, RPS8, RPSA2, RRAS2, S100A11, SAP18, SERBP1, SET, SH3BGRL3, SLC25A3, SLC25A6, SMAP2, SNRPD1, SPCS3, SPTAN1, SPTBN1, SRSF11, SRSF2, SRSF6, SSR2, ST6GAL1, STK10, STX7, SWAP70, TCERG1, TENT5A, TMED10, TMED2, TMEM131, TMSB15B, TNFRSF21, TOB2, TOMM20, TOMM7, TPI1, TPT1, TSC22D3, TUBA1B, TUBB2B, TXN, U2AF1, UBA52, UBC, UQCRH, URM1, VIM, YBX1, ZNF593, ZNF706
Column: Table_2.XLSX-Cluster_8-Gene_name
Caption: Click here for additional data file

Genes (262): ADD3, ANP32B, ANXA11, APLP2, ARF6, ARGLU1, ARHGAP15, ARHGAP30, ARHGDIA, ARPC1B, ARPC2, ARPC5, ARRDC3, ATP5F1B, ATP5F1D, ATP5MC3, ATP5ME, ATP5PB, BASP1, BCL11A, BHLHE41, BTF3, BTG1, BTG2, CALM2, CAPZB, CARHSP1, CCNL1, CD3D, CD79B, CD81, CDV3, CIRBP, CLIC2, CORO7, COTL1, COX4I2, COX5A, COX6A1, COX6C, COX7A2, COX7C, COXFA4, CRIP1, CSRNP1, CTSA, CTSS, CXCR4, DDX3X, DEK, DSTN, DUSP1, DUSP10, EEF1A1, EEF1B2, EEF1D, EGLN1, EIF3D, EIF3E, EIF3F, EIF3G, EIF3H, EIF3K, EIF3M, EIF4A2, EIF4B, EIF4G2, EIF5A2, ENO1, ETS1, EVI2A, FAM107B, FKBP1A, FMNL1, FOS, FOXO1, GADD45B, GAPDH, GLCCI1, GNG5, GNS, GPX1, GRAP, GRK3, GRK4, H2AZ2, HERPUD1, HHEX, HMGB1, HMGN4, HNRNPA1, HNRNPDL, HNRNPU, HSP90AA1, HSP90B1, HSPA5, HSPA8, HVCN1, ID2, ID3, IFI30, IFITM3, IL2RG, IQGAP2, JMJD1C, KLF2, LAMTOR2, LDLRAD4, LSP1, LYN, MAPK6, MBP, MRPS21, MSN, MT-CO1, MT-CYB, MT-ND4, MT-ND5, MT-ND6, MYC, NAP1L1, NCOR2, NDUFB2, NDUFB7, NFKBIZ, NME2, NMRK2, NPM1, NRK, NSA2, NUCLEOLIN, OTUB1, PIK3AP1, PLAC8, PLEKHO1, PLK3, PMAIP1, PNISR, PPIA, PPIB, PRDX1, PRELID1, RACK1, RAD23A, RASSF2, RCSD1, RGS1, RHOB, RIPOR2, RNF166, RPL10A, RPL11, RPL12, RPL13, RPL14, RPL15, RPL17, RPL18A, RPL19, RPL21, RPL22, RPL22L1, RPL23, RPL23A, RPL24, RPL26L1, RPL27, RPL27A, RPL29, RPL3, RPL30, RPL31, RPL32, RPL34, RPL35, RPL35A, RPL36, RPL36AL, RPL37, RPL37A, RPL38, RPL39, RPL4, RPL5, RPL6, RPL7, RPL7A, RPL8, RPL9, RPLP0, RPLP1, RPLP2, RPS10, RPS12, RPS13, RPS14, RPS15, RPS15A, RPS16, RPS17, RPS2, RPS20, RPS21, RPS24, RPS26, RPS27, RPS27A, RPS28, RPS29, RPS3, RPS3A, RPS4X, RPS6, RPS7, RPS8, RPSA2, RRAS2, S100A11, SAP18, SERBP1, SET, SH3BGRL3, SLC25A3, SLC25A6, SMAP2, SNRPD1, SPCS3, SPTAN1, SPTBN1, SRSF11, SRSF2, SRSF6, SSR2, ST6GAL1, STK10, STX7, SWAP70, TCERG1, TENT5A, TMED10, TMED2, TMEM131, TMSB15B, TNFRSF21, TOB2, TOMM20, TOMM7, TPI1, TPT1, TSC22D3, TUBA1B, TUBB2B, TXN, U2AF1, UBA52, UBC, UQCRH, URM1, VIM, YBX1, ZNF593, ZNF706
Column: Table_2.XLSX-Cluster_8-Symbol
Caption: Click here for additional data file

Genes (16): ADSL, AGTR2, CD4, CSTA, DNASE1L1, DRD4, EOMES, GNLY, IL2RB, IL7R, ITGA2, PPM1E, PRR5, SATB1, TUBB1, XCL1
Column: Table_6.XLSX-Additional_file_8-Unnamed_2
Caption: Click here for additional data file

Paper: PMC8964181
